Paper: PMC12683019
Source: Rummagene, which extracts columns of genes from supplementary tables. Genes are given as human symbols even where the study used another organism, and not in the table's order.

Column: ijgm-18-7185.nxml-Table_1-Gene
Genes (5): GAPDH GSK3B MMP13 MMP2 MMP3

Column: ijgm-18-7185.nxml-Table_2-Target_Protein
Genes (20): BMP2 CASP1 CASP3 CASP7 CCNA2 EGFR ESR1 ESR2 FGFR1 GSK3B IL2 JAK2 KIT MDM2 MMP13 MMP2 MMP3 PPARD PPARG TGFB2
